Paper: PMC11590399
Source: Rummagene, which extracts columns of genes from supplementary tables. Genes are given as human symbols even where the study used another organism, and not in the table's order.

Column: 12967_2024_5901_MOESM2_ESM.pdf-0-Unnamed_1
Genes (5): NEGR1 MRC1 NOS2 CD86 ARG1
